Paper: PMC6447949
Gene lists read by software from the paper's tables and supplementary files (Rummagene). Names were converted to human gene symbols, whatever the organism studied; row order is not kept.

Column: ol-17-05-4321.nxml--Hub_gene
Caption: GEPIA. The results of the 35 hub genes analyzed by GEPIA are shown in **Table II**  Results of the 35 hub genes using the Gene Expression Profiling Interactive Analysis softwareKIF23CDKN3TPX2BUB1BCDCA8UBE2CNDC80KIF15PBKMELKRRM2DLGAP5NCAPGEXO1NUF2NCAPHKIF18APTTG1FAM64AANLNSHCBP1CENPEMCM10MKI67KIF14HMMRKIF4ACEP55CENPFKIF20ACDC45ASPMNEK2TTKHJURP
Genes (35): ANLN ASPM BUB1B CDC45 CDCA8 CDKN3 CENPE CENPF CEP55 DLGAP5 EXO1 HJURP HMMR KIF14 KIF15 KIF18A KIF20A KIF23 KIF4A MCM10 MELK MKI67 NCAPG NCAPH NDC80 NEK2 NUF2 PBK PIMREG PTTG1 RRM2 SHCBP1 TPX2 TTK UBE2C
